Source: Rummagene, which extracts columns of genes from supplementary tables. Genes are given as human symbols even where the study used another organism, and not in the table's order.

Genes (210): LGI2 VASH2 ZDHHC11B TMEM139 SLITRK1 LGR5 CDK15 MX1 MAL2 LYNX1 SCG3 ADGRF5 GABRB3 PDZRN4 HCLS1 PRG4 PABPC4L SLC24A3 WDR86 HPCA FILIP1 ADD2 CHI3L1 TBC1D3C SLPI C10orf105 TGM5 GALNTL6 SLITRK6 POLR2J2 ASIC2 OSTN FBXO41 LMO2 SERPINA3 BAIAP2L1 FAM228A ZC3H12D CCL13 PON3 HOXB13 PCDH15 LHX8 GBP5 TLE6 OLR1 ZNF730 DES LYPD6B PCYT1B GOLGA8K PPEF2 TM4SF20 SLC14A1 SAXO1 CP FABP4 SERINC2 CAPNS2 GABBR2 CD24 KCNRG ICA1 EYA4 CACNA1H IGFALS BGLAP SPATA13 MTMR8 CDRT4 GOLGA8Q SBK1 NTN5 PAX8 ANKRD30B PDE10A ZNF423 TRPM1 HSD17B2 C8orf44-SGK3 EBF4 SYT5 SAXO2 DDTL ALX3 CILP CYP2W1 B4GALNT4 GSTT2 CHRM4 CDH23 STC1 FAIM2 HLA-F RSPO4 MGP PCSK2 RBP1 SNAP91 SOWAHA HES2 KYNU ANOS1 PI16 HTR1F IDO1 DMD HSPA12B MC4R MCHR2 PTK6 GP5 GRIA4 DDO RAPGEF4 PTHLH MEI1 PTPRE SAMD5 NNAT F2RL2 SLC2A5 GASK1A RNF180 RERG KLC3 NOS3 CYP24A1 TBC1D3D NEFM APCDD1 ZNF888 C4A TDRD9 SLITRK5 GPM6A VCAM1 NPIPA8 VGLL2 GSTT2B ALDH3A1 MC5R MAP3K9 MARCHF10 TMC3 PRPH2 MAGEL2 KRABD1 EGLN3 PCDH10 TBC1D26 GCK ABCC6 CAMK1D TSPAN18 MYH15 PLAAT5 CHI3L2 NPNT HPGD PLA2G5 SLC16A14 GRIP2 MMP23B PSCA SOX6 ZMYND15 OAS3 PCDH17 IL18RAP ACP7 MMP10 SLC47A2 TMEM59L LONRF2 IL27RA TAC1 SERF1A DNAAF3 IGFN1 SOX8 TF CLUL1 PADI2 SLC35F4 PCLO HS3ST1 OAS1 AURKC PTCHD1 INHBB CELF5 ZNF728 NBPF6 HRK CDKL2 SERPINF2 CASZ1 IGSF9B TMC4 GRIN3A MOB3B RASL12 CMKLR1 IHH GP1BB PPP1R9A LGALS9 MST1R NRCAM
Column: 41531_2021_255_MOESM3_ESM.xlsx-All_PD-Unnamed_6
Caption: Supplementary Data 2

Genes (280): LBP PCDH17 GABRA5 TINCR HRK SDK1 TPD52 ZC3H12D CTAGE15 RNF180 EBF4 IRF4 AVPR1A PPP1R9A TNFSF10 ZNF888 GJA5 PCDH10 CIMAP1C LONRF2 PHKG1 PCLO MAFB ARHGAP25 HCLS1 HCAR1 LTBP1 MAGEL2 STC1 BAIAP2L1 STEAP1B NLGN4X CILP APCDD1 NPIPA8 MAP3K9 PLEKHA6 NRCAM PTPRE MAL2 KIAA1210 CLUL1 RAPGEF4 EYA4 GRM4 IL27RA KCNMB2 INHBB LYNX1 CYP2W1 SLC40A1 BHLHE22 ALDH3A1 DPT VGLL2 CDH18 PCDH7 DPEP1 IGSF9B LYPD6B GOLGA8Q PODXL SLC47A2 C11orf96 TDO2 ALX1 BHLHE40 IL13RA2 PTK6 PCYT1B TBC1D3C IGFALS TF DSG2 PDE1A ANKRD1 MEGF10 CACNB2 GLYAT TBC1D3D SAMD5 HOXB13 RUNX3 LGALS9 DES SLC44A5 SYT14 SOWAHA UBE2QL1 TAS1R1 FBN2 SPATA22 ADCY4 TAC1 CHRNE SNCA SYT5 EGLN3 MC5R KLF14 C10orf105 MMP10 ACKR4 TUBA8 NEFM SIK1 ACSL6 WNK3 BANK1 AGT LRRIQ3 ZSWIM5 MEX3A KLHL33 ARHGAP8 ZNF730 P2RY1 IGFN1 SLC14A1 SERINC2 ACSL5 CELF5 CXCL16 RIPK3 NOS3 EBF3 C4A FGF9 MERTK MCF2L COLEC10 SRGN GSTT2B TNK1 EML5 RNF175 BCO2 COL6A6 CDH4 GABBR2 ICA1 SEZ6L TBX1 EMB WNT4 HPCA GJB2 ZNF423 LMO2 ZDHHC11B GASK1A CNIH2 ABCC6 RAP1GAP KYNU WWC1 JUP FRMD4B ARHGDIB SOX6 RIMS4 SNCG GP1BB SULT1C2 TBC1D26 MGP GBP5 IRF6 SLITRK5 IVL NTN5 PDE10A BAMBI IRAG1 PNMA3 CDH23 CAMK1G TLE6 TGFA KCNS2 MECOM GMNC RELN RASL12 EFCAB13 TMC4 ZBTB46 TGM5 SERPINA3 TMEM139 CDA PDE3A TTPA IDO1 MCOLN3 SBK1 CEMIP MX1 GOLGA8K OAS1 MOB3B GGH PLAAT5 SLITRK3 ADAM28 SCG3 ACKR1 SLITRK1 CADM3 CD24 MEI1 SHANK2 KRABD1 TFAP2A NR3C2 PCDH9 FAM162B SNAP91 NSG1 CTSV PRXL2A TAS2R4 RBP1 LEFTY1 ZNF728 HLA-F LHX9 SERPINF2 CDK15 HYDIN MFSD2A WNT16 PCSK2 CD79B PDZRN4 ADORA2B PCDH15 PEG10 MST1R HPGD CYTL1 MLPH EPB41L4A CMKLR1 VASH2 SIPA1L2 ESM1 GCK IGF2 SLITRK6 GLIPR1 THBS4 TRH CDKL2 VCAM1 MTMR8 RDH10 FAIM2 CDH6 HTR2B B4GALNT4 PSCA DDTL ZMYND15 TMC3 PSG3 PON3 PABPC4L SMIM43 GOLGA8T PCDH20 CYP24A1 GPR150 ADD2 CRYM ALDH1A1 LRRTM2 ANKRD30B CHI3L2 POLR2J2
Column: 41531_2021_255_MOESM3_ESM.xlsx-iPD-Unnamed_6
Caption: Supplementary Data 2

Genes (208): ITGA9 HSD17B2 USH2A PTGER2 FHIP1A CMKLR1 LYN TRIM67 TDRD9 OSTN PDE4B SBSPON GRIN2A F2R HSPA12B IL33 KRT18 PTPN22 LANCL3 RAI2 CCDC169-SOHLH2 GRIN3B ZNF423 CADPS ZNF296 FAIM2 PI16 IDO1 RAP1GAP2 WDR86 F2RL2 TAC1 GSTT2B DTX4 TEC ASIC2 NRG1 SERF1A TMEM255A VGLL2 SOX8 MYL4 PLEK TYW1B CTRL KCNRG STRA6 CCL13 CHI3L1 ZNF208 FOXC2 CACNA1H HCLS1 BRSK2 TBC1D26 CEND1 SERPINA3 PLA2G5 MC5R TEKT4 C8orf44-SGK3 GGT5 MYH8 OLR1 KRT80 GFRA1 SCARA3 ESPNL SLC24A3 BHMT2 AARD ABHD16B MDFI ZNF714 IQSEC3 HLA-G GOLGA8K NRCAM KCNA4 ARFGEF3 RASGEF1B KIF5A NPR1 OLFM2 MST1R SAXO2 HOXB13 FABP4 IL27RA GPC6 AURKC DIO2 SLC2A14 PDE10A THSD7B EYA4 OR2A42 RSPH4A FAM133A FBXL2 INSYN2A PCDHB11 HHIP MAP3K9 KRABD1 LYL1 TMEM59L ACKR2 PPFIA2 LHX8 KIF6 CHST15 EREG SYT16 ITGA10 NSUN7 LRATD2 MTMR8 CASZ1 FXYD1 RAB44 RBP1 FAM124A ATP1A2 NTN4 CTAGE8 ALX3 ADAMTS12 GRIN3A B4GALNT4 RSPO4 PCDHA8 FGF10 ACKR1 GPM6A CRLF1 RNF212 PCDHAC2 LGI2 SLC22A3 GSTT2 SVIL TSPAN33 PDE6G MYOC IGFN1 TFAP2B PTPRH MMP23B PAX8 FZD3 BCL11A FBLL1 MC4R NEBL ADAMDEC1 MGP CADM3 CDH3 KALRN POLR2J2 SAMD5 SLPI ALS2CL CYP11A1 TMC4 FGF12 FABP5 CYP3A5 ST6GALNAC5 HOXD12 COL10A1 FILIP1 LY75-CD302 KRT19 LRRC2 FBXO41 HTR2B FOXP3 FAXC GOLGA8Q HOXC5 DEPDC4 GABRB3 NPNT KBTBD8 ANXA8L1 THNSL2 HOXD13 ASB9 XRRA1 HECW1 TBC1D3D WNT16 ZNF488 MYH15 TM4SF20 SCN1A COL8A1 TGM2 CALB2 HAPLN1 PRG4 ANOS1 DOCK3 TMC3 MAL2 KIAA1755
Column: 41531_2021_255_MOESM3_ESM.xlsx-L2PD-Unnamed_6
Caption: Supplementary Data 2

Genes (392): KCTD4 SUSD2 TSHR TUNAR TMEM265 TRIM67 HAPLN1 FOXF1 NDRG4 ATF7IP2 FAM131C IL6 CDH4 FIBIN ALX4 GOLGA7B LEP GDF6 AGTR1 FBXL16 CDC6 DUSP8 TMPRSS9 UBASH3B PLEKHB1 SLC52A1 RDH10 FOSL1 TPTE2 TNFRSF18 GHRL GALNTL6 SERPINB2 TLCD3B PHLDA2 SYNPO PDGFB SELENOP MGARP KCNQ4 TENT5C PDC PLAC8 MAP1LC3C ITGA8 DOCK8 SLC1A7 FOXO6 SDR42E1 ANGPT1 DEPDC1B SAXO1 AKAP5 POMC PYGM BHLHE22 KRTAP4-12 KCNK15 CDC45 FOLR3 PTGER3 HAS2 LRRC17 P2RY14 CCL2 SERPINB9 TNFRSF6B PACSIN1 PENK C1QTNF2 PKMYT1 ALDH1A3 GSC ST8SIA4 KIFC1 FHAD1 IL20RB DGKG ALDH1A2 CAMK2B ASRGL1 CCL26 CLEC14A TBC1D3E COL4A3 SP140 CTSW GOLGA8M CD4 VCAM1 LRFN5 ASPN ESM1 P2RY12 KIF23 PLCXD3 RBM20 COL4A4 KCNF1 IL20RA RELT KCNMB4 CPNE7 PTGDR RPGRIP1 KRT4 PLXNB3 GDF1 ITGB2 SCAMP5 CD74 PCBP3 SLC47A2 CCND1 THBD LPAR3 IFI44L LRRC4 JPH2 ULBP1 GIPR CLDN23 CLSPN FPR2 TRPM3 DUSP4 PFKP DEPTOR FLRT3 AVPR1A CLCA2 PPFIA4 GPR27 B4GALNT4 GINS2 ASB9 PPP2R2C IVL MAOB IGFBP1 FBLL1 PLPP2 F11R ZNF367 HS3ST1 HTR2A CCL8 ITGA6 SLC2A9 OXER1 ARFGEF3 KCNH5 SH2D5 KALRN PHYHIPL LRRC3 ACKR2 FMO1 DRC11 C1QTNF3 TCEAL7 CD19 BIRC7 SFRP4 FNDC1 TRIM55 SLC16A6 CTAGE15 ANGPTL5 KCNE1 KIAA1671 KIF21B SGO1 TXLNB KLHL4 DENND3 CLMN REEP1 AURKA DAB1 ZNF727 GREM2 APELA TNFSF12-TNFSF13 LDB3 CHD5 MUC12 UBE2L5 SNAP25 SEMA5B HAVCR2 ADAMTS14 MATN1 ETV1 CH25H NPTX1 IFI44 KRT15 ESCO2 NAALAD2 RPH3AL ENPP5 EYA4 STAB1 NTN1 TNFRSF13C ST6GALNAC3 NAT2 CLCNKA NUAK2 ADRA1D KLHL30 E2F2 FSTL5 TMEM52B ST8SIA5 FBLN7 FCHO1 MCTP2 MYCL WWC1 MBOAT4 SLCO4C1 FPR1 GPR3 TTC12 UCP2 PHEX MYH2 KCNA1 COL23A1 HNMT GPR62 KPRP ACVR1C MRO ADM5 PLD5 CHI3L1 CPA1 SEMA6A CCL7 MSX1 SRPK3 KIF26B AQP9 COMP RGPD1 MC4R DIRAS3 NPB WNT16 PITPNM3 RAMP1 DLX3 PTPN3 ASF1B LRP1B ARRDC4 PRPH2 SLC14A1 PODXL KRTAP2-3 PPP1R1C MYOCD C1QL1 SACK1D B4GALNT1 DMRT2 CDC20 SHOX PAX9 SPC24 PDE11A AK5 SSMEM1 SLC6A17 WDR62 CENPU GLYAT COL21A1 CKAP2L C1QTNF9 DMBT1 SMCO3 PLCB2 INHBE UBE2C SPAG5 MICAL2 TMC1 SERPINI1 ERCC6L AMY1B MYBL2 RAPGEF5 PSG7 ATRNL1 ST6GALNAC2 SH2D1A DKK2 BMP4 CDC25A PAX3 FABP4 DPF1 UHRF1 E2F7 TMEM191B FCRL6 FAM111B EYA1 GMFG AKAP6 THBS4 HMCN1 GGT5 CHRNE PAK3 INA KCNB1 NUP210 ORC1 AFF3 MMP13 HAS1 CCNE2 SOX8 SCGB2B2 ITGA3 ART3 EXO1 JAK3 NOG TTN PAPPA2 CNTN6 PRICKLE1 DPT GUCY1A1 CSF2RB CPVL POU4F3 C2 RRM2 SEMA4D CD22 CTAGE4 MET PTPRB IGF2 CDCA5 UBL4B SP9 ENTPD1 CHN2 ADGRE1 GJA3 HCN1 IQUB NEB TUBB2B CATSPER1 CNTNAP3 ADAP2 CELSR1 EFHC2 LAMP3 PLK4 MYH15 DIO2 PDGFRL KCNN4 TPD52L1 BPIFB4 LAMB4 KRT34 TMEM92 RAD51 MCM10 CILP PHLDA1 RGS2 FLT4 H4C15 CROCC2 CSPG4 LRATD2 EEF1A2 ROBO2 CCL5 LRRC71
Column: 41531_2021_255_MOESM2_ESM.xlsx-All_PD-Unnamed_6
Caption: Supplementary Data 1

Genes (593): RASGRP3 TSHR HHEX DIO2 BMP2 PDC MMP13 MCM10 ASIC2 KRTDAP TRPV2 DENND3 GIMAP2 PPFIA4 EFHD1 C1orf115 CHRNE SFN RAPGEF5 FAXC PSRC1 SELENOP DEPDC1B IGSF3 MYT1L MX1 ENPP6 HS3ST1 OSR1 MET PCDHGB1 CITED4 HLA-DRB1 CCL26 CPB1 PHLDA2 IQUB STAB1 PHLDA1 KCNIP3 INA OR1J4 CCNF ENTPD1 GRM1 SFRP4 KRTAP2-3 SERPINB9 P2RY14 CYP3A7-CYP3A51P GUCY1B1 JPH2 EPB41L4B EID3 GDF1 CCDC68 MTUS1 SPC24 NUP210 BIRC7 MYOCD ACTC1 FRRS1L FIBIN KCNN4 JAK3 CCL7 KCNH5 ZSWIM5 SHISA9 GRIA3 MRO MOB3B PLCB1 TGM2 OXER1 TUNAR CNNM1 SPMIP4 ESCO2 APCDD1L CLMN CDC45 RGS4 IGF2 CLDN23 AFF3 DEPDC1 RAD51 CGNL1 TMC1 SDK1 GTSE1 RGPD1 CENPU DRC11 RGPD2 TLCD3B FCRL6 IRX6 COL11A1 CDK5R1 ABCA3 CDC20 MARCHF4 MME PCDH20 CDC25A SPAG5 UCP2 RAMP1 RAD54L ZWINT PLPP2 ATOH8 STMN1 CDC6 SACK1D CCND1 ARFGEF3 SDR42E1 AKAP6 BATF PRKG2 OR2A7 NCAM2 FHAD1 EPHA2 UBA5 CHI3L1 HMCN1 CPA1 UBE2L5 ORC6 AQP9 TMEM265 LGI2 ERG GREM2 ADRA2C ARHGAP11A EREG CELSR2 SGO1 GHRL CHN2 CENPE ACAN DMRT2 RELT RACGAP1 KLHL30 CTAGE4 SAMD11 GABBR2 C1QL1 STMN2 B4GALNT1 COL23A1 CLCA2 KRT7 SORT1 FCHO1 LRAT SLC52A1 ADM5 ANKRD1 CEP55 CPNE7 KCNK15 CFH FLRT3 IFI44 KIF20B KCNB1 TEDC2 BCL11A LRRC25 MOV10L1 IGFBP2 CLSPN ZNF556 F11R IFIH1 FNDC1 F2R BATF2 SP9 SLC38A3 SEMA5B HAS2 LRRC3 SLC2A9 POLQ BPIFB4 EBF4 SPEG GPR3 KIF23 FAM228A HAPLN1 RTN4RL1 SAXO2 POLE2 GSC HELLS CCDC150 LGALS3BP FSTL5 ALDH1A3 MISFA TTC12 RUMY4 IVL CPT1C MSX1 SPC25 RUMY3 SCAMP5 NOG APOD TRIP13 SCGB2B2 CERS4 CTAGE15 ANLN ADRA1D MMP27 GNAZ COL25A1 PDGFRL LMO2 ITGA8 ISM1 CLDN22 KIF18B PSG7 PLCXD3 AURKB PAX9 MYPN SYNPO PTGER3 IQANK1 PLCB4 MAOB CCDC81 CYP7B1 MELK LRRC4 MYH15 IGDCC4 ST6GALNAC3 CCL8 GTF2H2 MYL9 HAPLN3 ASRGL1 NPTX1 NEB CENPV TIPARP C1QTNF3 C2 OSCAR RBM38 GPR183 LGALS9 SAPCD1 LRP1B GJD2 TTC29 MDFI PLEKHB1 NEURL1B FAM111B ST6GALNAC2 HAS1 ARHGAP28 TC2N KCNE1 ALX4 LAMP3 DIRAS3 SH2D1A AXDND1 CENPA MAB21L3 KCNQ3 NDST3 DKK2 DUSP8 FABP4 KCNF1 THRB DOCK8 CD19 HMMR THBD KALRN HJURP PIWIL2 TNFRSF6B RAB17 CILP HNMT FBXL16 B4GALNT4 CCNB1 PLA2G4B ACVR1C CNTNAP3 SERPINB7 AKR1C1 NAT2 GPR27 TMEM191B TCF19 ANGPTL6 RECQL4 PLD5 HSPB7 USP43 NOX1 TRIM54 SLC14A2 LAMA5 AGTR1 SLC6A17 MYEF2 GLYAT ESR1 TGFB2 C16orf89 CD163 ARHGAP8 ADAMTS14 FRMD3 MYLK ADCY8 MBP ITGA6 CLCNKA WDR76 C1QTNF2 PSMC3IP DLX3 TACC3 CCN5 KRT14 IFITM1 DCN KIF15 TENT5C MPP7 GINS4 MKI67 ITGA3 KIF21B WDR62 ENPP5 PENK SPON1 KCNMB4 GUCY1A1 CD4 IGFBP1 PRXL2A CCNE2 CLEC14A CSPG4 SUSD5 TSKS LZTS1 CTAGE8 PTGFR UHRF1 MCAM ZNF367 PKMYT1 SOX6 P2RY12 DBNDD1 LEP PITPNM3 MTARC1 IRAG1 TRIM67 DPP4 ATF7IP2 DMKN RRM2 GJA3 NAALAD2 TACR1 WNT16 HTR2A GDF6 FBLL1 PODXL SCUBE3 MCTP2 PHEX PCSK5 CADM2 MCM5 GINS1 PFKP ST8SIA5 FOSL1 PRR7 EYA4 PLK4 DPT CKAP2L COL4A4 FOLR3 PRC1 MYBL1 AURKA UBASH3B EPSTI1 PHYHIPL FAM131C COL4A3 PLCB2 CH25H DPF1 ENPP1 SAXO5 CAMK2B ASB9 DES MYBL2 HS6ST3 CDK1 MUC12 COL21A1 SYNM PTGDR TMT1A EML5 THBS4 ASPN TTN CSTA GPR137C ASPA CTSC FMO1 EGF PAK3 PGF AMY1B GINS2 RPH3AL TPX2 KIF14 E2F1 PIK3AP1 SLCO4C1 CHD5 E2F2 LDB3 PBK VCAM1 MYO15A HCN1 KIFC1 PLS1 ENHO OAS2 PTPN3 GSTA1 NPAS4 IL20RA NUAK2 SRPK3 INHBE TRPM3 LRFN5 TMEM191C PRICKLE1 INAFM2 KCTD4 SOX8 ATAD5 MYL7 ALDH1A2 KPRP IL20RB ACOT7 SKA3 SERPINI1 ADRB2 CDCA5 KIF26B PRPH2 HYAL1 COMP RPGRIP1 SLC47A2 TCEAL7 GOLGA7B TXLNB GIPR SULT2B1 TULP2 PAX3 SLC16A6 KCNK9 APCDD1 KCNA1 PAPPA2 H4C15 RTN1 EXO1 NMNAT3 CENPK ANGPTL5 DAB1 HAVCR2 BUB1 E2F7 CPVL PARP15 GALNT15 HBEGF ACAD11 RASSF7 KLHL4 REEP1 AKAP5 CD74 SHCBP1 KIAA1671 BUB1B DGKG DDIAS CDCA8 INKA2 DOK7 EFR3B ALX1 PPP2R2C CELSR1 COL26A1 NPTX2 FOXF1 XRCC2 TUBB2B ERCC6L ASF1B UBE2C NUF2 EVA1C DTX4 APOL1 SP140 ERICH2 GRM4 TMPRSS9 ULBP1 SMOC1 TMEM225B TRIM55 CENPM PCBP3 KHDRBS3 EYA1 RBM20 PTN SMAD6 RETREG1 DTL ORC1 ESPL1 GALNT9 SAMD10 DLX2 GREP1 DEPTOR BLM LRATD2 ATRNL1 PPP1R1C POU2F3 LAMB4 SERPINB2 BHLHE22 PLXDC2 PLXNB3 SEMA4D
Column: 41531_2021_255_MOESM2_ESM.xlsx-iPD-Unnamed_6
Caption: Supplementary Data 1

Genes (316): HSD17B6 OXER1 PLPP2 AMELX CDH4 MGARP SLITRK6 FGF12 KRT34 KLRK1 NFE2L3 ALPL LRRC38 TUNAR TINAGL1 ADAMTSL2 ART3 MYOCD SLC25A41 CHRNE ANO4 CFAP418 PRSS23 NOG ACADL PSG7 UCP2 RPSA2 GFRA3 HNMT REEP1 LRRC3 ADGRG1 SLC14A1 DES NUP210 BPIFB4 ADRA1D PTPN3 TRIM55 WNT16 ACOT12 MYRIP ARFGEF3 ATRNL1 ACAN SMN2 SEMA3G ACHE PADI3 NEB MICAL2 CNGA4 TRIM54 SP140 STRIP2 MYCL TUBB2B HTR2A TSBP1 FGF11 TACR1 HFE PPP1R42 FOXO6 IGFBP2 IL20RA PSG6 MCHR1 ITGB2 THBS4 ENPP6 PTPRB GLYAT NUAK2 SIRAL2 MGP HAGHL SLC16A6 NR4A1 TNNC1 KCNB2 RYR2 ENTPD1 AFF3 WNT4 GALNTL6 ZNF835 SEMA5B NUTM2B BMP2 DHRS2 DEPTOR LARGE2 DRC11 PLD5 APLNR MYL7 FMO3 PDE1A GTF2A1L FRMPD1 CYP3A5 ADRA2A KLHL30 FNDC11 SYPL2 CACNG7 ASPN LOXL4 HMCN1 TNNT3 CHL1 PRG4 CHRDL1 TCEAL7 HCN1 CCDC78 TNFSF15 P2RY14 COL21A1 ONECUT2 COXFA4L2 CPN2 GSTA1 WWC1 PCDHB3 S100B ABLIM2 SOX6 RPGRIP1 JAG1 AARD FGF9 HOXB13 ANKRD20A1 CRB1 CLMN TBC1D3E ARRDC4 TMEM158 KCNMB4 RGS2 HAS1 RASGEF1C NPB BTN1A1 GIPR ANGPT1 ITGA7 ADD2 DIO2 GHRL DOK7 MCTP2 PYGM CDH1 LAMA1 HRCT1 MYO1H EML6 PAK3 FOXF1 GOLGA8M HLA-G MYT1L NDST3 ACSM5 NTN1 NGFR BMP6 LRFN5 IVL LSP1 HAS2 DLX3 CNTNAP3 RGS7 ATF3 COL4A4 TRIM67 CHAC1 GMFG HAVCR2 CLXN PCBP3 PDE11A TENT5B HAPLN3 RNF180 ZNF556 ANKRD31 ATP13A4 C1orf167 SHC2 STXBP6 KLHL6 PSG2 PDC ENTPD2 POMC SP9 LDB3 NAALAD2 SOX10 NAIP B3GALT1 AMY1B LPAR3 SLC47A2 SUSD2 CXCL5 GPR183 SMOC1 GUCY1A1 PAPPA2 SDR42E1 TMEM52B TMEM92 THBD TSHR INA LRRC17 SFRP4 C16orf89 LRATD2 ADGRE1 SLC6A15 DGKG TBC1D3F MED12L KCNA1 CACNG8 CD200R1 METTL27 ESM1 ADGRL3 NXPH4 HS3ST1 UBASH3B C6orf163 PLAC8 AFAP1L2 DNASE1L3 LYPD1 ST6GALNAC2 EFHC2 PLP1 RBM20 PCDH10 ITGB3 CRYZ ADAP2 FGF5 EVI2B SPDYE10 IGF2 ANGPTL5 CTAG2 FBN2 CD4 FOSL1 EPS8L1 SYNPO CDRT4 RARB GBP3 HMSD SNED1 TMPRSS9 EYA4 ACTC1 TXLNB TMEM191B ASB9 PNMA8B SLCO4C1 DLG2 KRT15 KCNF1 XKR4 IL1RN CROCC2 STC1 GOLGA7B C20orf141 GJD2 PLN JAK3 RELT ZFAT FBLN7 IGSF11 PLIN1 DIRAS3 PAX3 P3H2 TPD52L1 C1QTNF3 ANKRD30B HOXC5 IRF4 COMP PACSIN1 GNAZ PCDH1 TTN ASRGL1 ANXA8L1 SMCO3 COL23A1 GALNT13 SEMA6A GOLGA6B TAC1 PLEKHB1
Column: 41531_2021_255_MOESM2_ESM.xlsx-L2PD-Unnamed_6
Caption: Supplementary Data 1

Paper: PMC8636510
